Paper: PMC11724162
Gene lists read by software from the paper's tables and supplementary files (Rummagene). Names were converted to human gene symbols, whatever the organism studied; row order is not kept.

Column: KJM2-41-0-s002.docx-0-Gene
Genes (7): BIRC3 CBLB GAPDH NLRP3 RBX1 TXNIP XIAP
